Paper: PMC4436946
Source: Rummagene, which extracts columns of genes from supplementary tables. Genes are given as human symbols even where the study used another organism, and not in the table's order.

Column: medscimonit-21-1333.nxml--Gene_ID
Caption: down-regulated genes The 10 most significant up- and down- regulated genes are listed in **Table 1**  Top10 significantly enriched up- and down-regulated DEGsBTBD2TRIM28PLD3ZYXPCDHGA10 /// PCDHGA11 /// PCDHGA12 /// PCDHGA3 /// PCDHGA5 /// PCDHGA6NUCB1PKM2TRAPPC1HSPB6EPHX1PPP3R1SLC39A4 /// SLC39A7FAM13BBAXPRPF39CTSZZNF37ALOC100507226ZNF468FNIP1 /// RAPGEF6
Genes (16): BAX, BTBD2, CTSZ, EPHX1, FAM13B, HSPB6, NUCB1, PKM, PLD3, PPP3R1, PRPF39, TRAPPC1, TRIM28, ZNF37A, ZNF468, ZYX
